Paper: PMC12551502
Source: Rummagene, which extracts columns of genes from supplementary tables. Genes are given as human symbols even where the study used another organism, and not in the table's order.

Column: rmdopen-11-4.nxml-Table_2-Protein
Genes (16): ADA, ARG1, CCL17, CCL3, CD40, CD5, CRTAM, CXCL12, CXCL13, EGF, FGF2, IL18, PDCD1, TNFRSF4, TNFRSF9, TNFSF14

Column: rmdopen-11-4-s002.docx-3-Protein
Genes (62): ADA, ADGRG1, ANGPT1, ANGPT2, ARG1, CASP8, CCL17, CCL19, CCL20, CCL23, CCL3, CCL4, CD244, CD28, CD4, CD5, CD83, CD8A, CRTAM, CSF1, CX3CL1, CXCL1, CXCL10, CXCL11, CXCL12, CXCL13, CXCL5, CXCL9, DCN, EGF, FASLG, FGF2, GZMA, GZMB, GZMH, HGF, ICOSLG, IL10, IL12RB1, IL13, IL15, IL18, IL2, IL33, IL4, IL5, IL6, IL7, KIR3DL1, KLRD1, LAG3, LAMP3, MMP12, MMP7, NCR1, NOS3, PGF, PTN, TNF, TNFRSF12A, TNFRSF21, VEGFA

Column: rmdopen-11-4-s002.docx-5-Protein
Genes (10): ADA, ARG1, CASP8, CCL3, CRTAM, EGF, FGF2, MUC16, TNFRSF9, TNFSF14

Column: rmdopen-11-4-s002.docx-6-Protein
Genes (13): ADA, ARG1, CASP8, CCL17, CCL3, CCL4, CD40, EGF, FGF2, IL6, MUC16, NCR1, TNFSF14

Column: rmdopen-11-4-s002.docx-7-Protein
Genes (51): ADA, ANGPT1, ARG1, CCL17, CCL19, CCL20, CCL23, CCL3, CCL4, CCL7, CD244, CD27, CD274, CD4, CD40, CD5, CD70, CD83, CD8A, CRTAM, CSF1, CX3CL1, CXCL1, CXCL10, CXCL11, CXCL12, CXCL13, CXCL8, CXCL9, FASLG, FGF2, GZMA, GZMB, GZMH, IL10, IL12RB1, IL18, IL6, KLRD1, LAG3, LAMP3, MMP7, NCR1, PDCD1, PDCD1LG2, PGF, TNF, TNFRSF4, TNFRSF9, TNFSF14, VEGFA

Column: rmdopen-11-4-s002.docx-8-Protein
Genes (31): CCL20, CCL3, CCL8, CD244, CD27, CD274, CD40, CD5, CD70, CD83, CD8A, CRTAM, CX3CL1, CXCL1, CXCL10, CXCL11, CXCL13, CXCL8, CXCL9, GZMA, GZMH, ICOSLG, IL12RB1, KLRD1, LAG3, LAMP3, PDCD1, PDCD1LG2, TNF, TNFRSF4, TNFRSF9

Column: rmdopen-11-4-s002.docx-9-Protein
Genes (52): ADA, ANGPT1, CCL13, CCL19, CCL20, CCL23, CCL3, CCL4, CCL7, CCL8, CD244, CD27, CD274, CD4, CD40, CD5, CD70, CD83, CD8A, CRTAM, CSF1, CX3CL1, CXCL1, CXCL10, CXCL11, CXCL12, CXCL13, CXCL9, EGF, FASLG, GZMA, GZMB, GZMH, ICOSLG, IL10, IL12RB1, IL15, IL18, IL6, IL7, KLRD1, LAG3, LAMP3, PDCD1, PDCD1LG2, PGF, TNF, TNFRSF4, TNFRSF9, TNFSF10, TNFSF14, VEGFA

Column: rmdopen-11-4-s002.docx-10-Protein
Genes (28): ANGPT1, CCL19, CCL3, CD27, CD274, CD4, CD5, CD70, CD83, CD8A, CRTAM, CSF1, CX3CL1, CXCL10, CXCL11, CXCL13, EGF, IL10, IL12RB1, IL15, IL6, LAG3, PDCD1, PDCD1LG2, TNF, TNFRSF4, TNFRSF9, TNFSF14

Column: rmdopen-11-4-s002.docx-11-Protein
Genes (61): ADA, ANGPT1, ANGPT2, ARG1, CASP8, CCL17, CCL19, CCL20, CCL23, CCL3, CCL4, CD244, CD27, CD4, CD40, CD5, CD70, CD83, CD8A, CRTAM, CSF1, CX3CL1, CXCL1, CXCL10, CXCL11, CXCL12, CXCL13, CXCL5, CXCL9, DCN, EGF, FASLG, FGF2, GZMA, GZMB, GZMH, HGF, ICOSLG, IL10, IL12RB1, IL15, IL18, IL6, IL7, KLRD1, LAG3, LAMP3, MMP12, MMP7, MUC16, NCR1, PDCD1, PDCD1LG2, PGF, TNF, TNFRSF12A, TNFRSF21, TNFRSF4, TNFRSF9, TNFSF14, VEGFA
